Gene lists read by software from the paper's tables and supplementary files (Rummagene). Names were converted to human gene symbols, whatever the organism studied; row order is not kept.

Genes (34): NHS, KCNJ15, LAD1, C1QA, CHI3L1, C1QB, KCNMA1, HTRA1, C1QC, NEBL, MS4A6A, FXYD6, VCAN, CPVL, MS4A4A, PALD1, ANOS1, AOC1, CD93, CLEC4C, TNNT2, RNASE1, C3, UBD, IDO1, CALCRL, ETV3L, PPFIA4, KRT5, CXCL13, FOXD4L3, KCNJ10, OLFML2B, ASGR2
Column: CTI2-10-e1356-s001.docx-2-Gene_symbol
Caption: Cells cultured without RV stimulation elicited no detectable IFN‐α production (below the 25 pg mL−**1**)  Supplementary figures 1‐3Supplementary tables 1‐7  Click here for additional data file

Genes (10): HBG2, HBA2, ALAS2, HBB, MET, HBA1, NR4A2, DPYSL3, HSPA1B, PRAME
Column: CTI2-10-e1356-s001.docx-3-Gene_symbol
Caption: Cells cultured without RV stimulation elicited no detectable IFN‐α production (below the 25 pg mL−**1**)  Supplementary figures 1‐3Supplementary tables 1‐7  Click here for additional data file

Genes (54): PPFIA4, CCL19, ACHE, GPR31, UBD, IFNA13, DNAAF1, CYP27B1, IFNA4, IFNA6, CEMIP, FLT3, IFNA16, MAOA, SDK2, IFNA1, CXCL13, IL31RA, ELOVL7, CH25H, CCL23, SLC39A8, LAMA3, CCM2L, IFNL1, IFNA8, GPR34, MAP1A, IFNA2, DEFB1, ARNT2, AQP9, CCL18, IGFBP2, SLC1A2, IFNA17, IFNW1, CXCL9, IFNA21, IFNA14, IFNA7, LGALS9B, LAMP5, IFNA10, IFNA5, CSRP2, IFNB1, ABHD17C, ADAMTS2, ACOD1, IL18, UPB1, CD1D, RXFP1
Column: CTI2-10-e1356-s001.docx-4-Gene_symbol
Caption: Cells cultured without RV stimulation elicited no detectable IFN‐α production (below the 25 pg mL−**1**)  Supplementary figures 1‐3Supplementary tables 1‐7  Click here for additional data file

Genes (72): LPL, LTF, PGLYRP1, RASAL2, CD1B, KRT73, OCSTAMP, GPC4, CXCL5, MET, CRISP3, PODN, HBA1, MMP9, CCL24, CD300LB, MMP8, CEACAM8, APOE, PID1, PDGFC, ITGA11, CLEC5A, RASAL1, SPOCD1, HAMP, HP, SCG5, CCL1, DSC1, CEACAM6, TACSTD2, MMP7, DPYSL3, KRT72, ALAS2, BPI, OLFM1, HBB, SDC2, FABP4, FLRT2, GREM1, C5AR2, CLEC10A, SLC1A7, C14orf132, HBG2, KCNF1, SERPINE1, TM4SF19, GPAT3, LCN2, TKTL1, CXCL3, CYP1B1, SEMA4C, GCOM1, CXCL8, MGAT5B, MRC1, TCN1, NOTCH3, HBA2, TMT1B, COL23A1, KRT1, CD9, STAB1, TREM2, TIMP3, SPINK1
Column: CTI2-10-e1356-s001.docx-5-Gene_symbol
Caption: Cells cultured without RV stimulation elicited no detectable IFN‐α production (below the 25 pg mL−**1**)  Supplementary figures 1‐3Supplementary tables 1‐7  Click here for additional data file

Genes (11): MS4A4A, KCNMA1, LAD1, ALAS2, ANOS1, PRAME, KRT5, DPYSL3, ETV3L, CLEC4C, FOXD4L3
Column: CTI2-10-e1356-s001.docx-6-Unstimulated_DEGs
Caption: Cells cultured without RV stimulation elicited no detectable IFN‐α production (below the 25 pg mL−**1**)  Supplementary figures 1‐3Supplementary tables 1‐7  Click here for additional data file

Genes (36): OLFM1, MAOA, CRISP3, ITGA11, IFNA17, ALAS2, TM4SF19, MRC1, IFNW1, CCL23, MMP8, IFNA14, IFNB1, ADAMTS2, GREM1, IFNL1, IFNA7, CEMIP, TIMP3, TACSTD2, IL31RA, IFNA4, ACHE, RASAL2, DPYSL3, IFNA5, MAP1A, RXFP1, GCOM1, KCNF1, IFNA16, IFNA6, KRT1, LAMA3, GPR34, SPINK1
Column: CTI2-10-e1356-s001.docx-6-RV-stimulated_DEGs
Caption: Cells cultured without RV stimulation elicited no detectable IFN‐α production (below the 25 pg mL−**1**)  Supplementary figures 1‐3Supplementary tables 1‐7  Click here for additional data file

Paper: PMC8599968
